Gene lists read by software from the paper's tables and supplementary files (Rummagene). Names were converted to human gene symbols, whatever the organism studied; row order is not kept.

Genes (10): LAMP3, LPAR1, GPC3, AKT1, LPAR2, BCL2, CCNE2, FASLG, NRP1, KDR
Column: IJPRO2012-838630.pdf-4-Unnamed_1

Genes (8): BCL2, KDR, FASLG, NRP1, AKT1, LPAR2, CCNE2, GPC3
Column: IJPRO2012-838630.nxml--Gene_name_s

Paper: PMC3418661
